Source: Rummagene, which extracts columns of genes from supplementary tables. Genes are given as human symbols even where the study used another organism, and not in the table's order.

Genes (7): JUN DDIT3 NOS3 GAPDH HSPA5 HSP90B1 HMOX1
Column: mps-08-00130.nxml-Table_1-Target

Paper: PMC12641883
